Paper: PMC12333775
Source: Rummagene, which extracts columns of genes from supplementary tables. Genes are given as human symbols even where the study used another organism, and not in the table's order.

Column: ms9-87-5029.nxml-Table_2-Biomarker
Genes (5): CRP, CYBB, IL6, ROS1, SOD1
